Gene lists read by software from the paper's tables and supplementary files (Rummagene). Names were converted to human gene symbols, whatever the organism studied; row order is not kept.

Genes (31): SGCB, CCR10, DTYMK, CCSAP, SOX2, CENPE, PHF19, CRIP1, LY6E, BUB1, GINS2, PMAIP1, LILRB1, FANCI, UPP1, DSG2, CDCA8, FOXM1, CD9, OSBPL8, NCAPG, TOP2A, PKP2, ITPRIPL2, MCM4, RNFT2, PLK4, SHROOM3, TAGLN2, HELLS, FHL1
Column: 41467_2024_50073_MOESM7_ESM.xlsx-Fig1-Unnamed_113

Genes (33): PEBP1, FADS2, AKR1C2, CARS1, VDAC3, HSPB1, SAT1, FTH1, PGD, AKR1C1, TFRC, RPL8, AIFM2, CARS2, MFN2, GOT1, ACSL4, NCOA4, SLC1A5, G6PD, ACO1, STEAP3, HMOX1, FDFT1, GPX4, PHKG2, DPP4, SLC3A2, ZEB1, ACACA, NQO1, SLC7A11, SQLE
Column: 41467_2024_50073_MOESM7_ESM.xlsx-Fig2-Unnamed_42

Paper: PMC11233649
